Gene lists read by software from the paper's tables and supplementary files (Rummagene). Names were converted to human gene symbols, whatever the organism studied; row order is not kept.

Genes (6): BRAF HRAS KRAS MET NRAS PIK3CA
Column: MC-61-1099-s001.docx-0-Supplementary_Table_S1_ColoCarta_panel_genes_and_mutations
Caption: of 4597 incident CRC cases and 4774 subcohort members were available (Supporting Information: Figure **S1**)  Supporting information  Click here for additional data file

Paper: PMC9828509
